Paper: PMC11963676
Gene lists read by software from the paper's tables and supplementary files (Rummagene). Names were converted to human gene symbols, whatever the organism studied; row order is not kept.

Column: 12935_2025_3761_MOESM4_ESM.xlsx-TargetScan7-Target_gene
Genes (838): ABAT, ABCE1, ABI2, ACOX1, ACTR3B, ACVR1B, ADAM12, ADAMTS9, ADARB2, ADCYAP1, ADCYAP1R1, ADNP, ADO, ADRA2A, AEBP2, AGO1, AGO3, AGPS, AHCYL1, AKT3, ALCAM, ALPK1, ANGPT2, ANGPTL2, ANK3, ANKRD40, ANKRD52, ANKRD55, ANO4, ANO5, ANP32E, ANXA7, AOPEP, AP1G2, AP3S2, APC, APLF, APMAP, ARC, AREL1, ARFGEF2, ARFGEF3, ARHGAP11A, ARHGAP19, ARHGAP32, ARHGAP6, ARHGEF2, ARHGEF4, ARHGEF6, ARHGEF7, ARIH1, ARL5B, ARL9, ARNT, ARPIN-AP3S2, ASAP1, ASF1A, ASPH, ATAD1, ATG14, ATP1B1, ATP2B2, ATP2B3, ATP2B4, ATP6V1C2, ATP8A1, ATRNL1, ATXN1, ATXN1L, ATXN7L1, B3GLCT, B4GALNT1, B4GALT5, BACE1, BACH1, BAG4, BBX, BCAT1, BCL2L2, BCL9L, BEND3, BMAL1, BMAL2, BMPER, BMPR1A, BMPR2, BNIP2, BRWD1, BSN, BTAF1, BTBD10, BTBD2, BTRC, BZW1, BZW2, C18orf54, C1orf198, C2CD2, C3orf80, C6orf120, CACNA1D, CACNA1E, CACNG2, CADM1, CADM3, CADM4, CALML4, CALN1, CAMK1G, CAMK2D, CAP2, CAPN15, CASZ1, CBLB, CCDC170, CCDC171, CCDC50, CCND2, CCNG2, CCNK, CCSAP, CCSER2, CD47, CDKN2C, CDR2L, CDYL2, CENPB, CEP170, CEP85L, CHD1, CHEK1, CHMP4B, CHP1, CHST11, CHSY1, CIC, CLASP1, CLCN3, CLVS2, CMC1, CNDP1, CNEP1R1, CNIH1, CNIH4, CNTN5, CNTNAP1, COG5, COL4A3, COL5A1, CPD, CPLX1, CPLX2, CRAMP1, CSF1, CSMD1, CSNK1A1, CSNK1G1, CSNK1G2, CSNK1G3, CTDSP2, CTTNBP2, CUX2, CXCL12, DAG1, DCLK1, DCP1A, DCP2, DCUN1D3, DCUN1D4, DDI2, DDX3X, DDX3Y, DENND2A, DEPDC1, DESI1, DGKH, DHODH, DIAPH2, DIDO1, DIP2C, DIRAS2, DLG2, DLGAP2, DNAJC10, DNAJC16, DNAJC27, DNAJC9, DNAL1, DNM3, DOLPP1, DPF1, DRAM2, DST, DTNA, DTX3L, DUSP4, DUSP5, DUSP8, DYRK1B, EBAG9, EBF1, EDEM3, EFNB2, EIF2S1, EIF5A2, ELAPOR2, ELK3, ELK4, ELOVL2, ELOVL6, EMP1, ENAH, ENTPD1, ENTPD4, ENTPD7, EPHA7, ERBB4, ERC2, ERGIC2, ERI2, ERMP1, ERP29, ESRRA, ETV3, EVI5, EXOC5, EXT1, EXTL2, EYA1, EYA4, FAM110B, FAM199X, FAM81A, FANCF, FAXC, FBXL16, FBXO28, FCHO2, FERMT2, FGF11, FKBP1A, FMN1, FNDC5, FOXK1, FOXN2, FOXN3, FOXO1, FRK, FRMD4A, FRMPD4, FTO, FUT9, FZD1, GABRA5, GABRB1, GABRB2, GALNT13, GARIN1B, GAS7, GATA3, GATC, GCH1, GCLC, GCLM, GCNT2, GDAP1L1, GDPD1, GGA1, GGNBP2, GHR, GK5, GLYCTK, GMEB1, GMFB, GNAQ, GNG3, GNG7, GPC1, GPM6B, GPR155, GPR158, GPR180, GPR3, GRAMD4, GRID2, GRIK3, GRIN2B, GRK5, GSE1, GSK3B, GTF2A1, GUCY1A2, GULP1, HCN1, HCN2, HDAC4, HERPUD2, HIC2, HIF1A, HIF1AN, HINT1, HIPK3, HMBOX1, HMG20A, HMGXB3, HNRNPA1, HNRNPA3, HNRNPR, HNRNPU, HOXA10, HOXA2, HOXB2, HOXD9, HPS5, HS6ST1, HSPA4L, HSPE1-MOB4, HYCC2, IDH3G, IGF2BP1, IGSF10, IL6ST, ILDR2, ILRUN, INHBA, INTS2, IPMK, IQSEC2, IRS2, ITGAV, JADE1, JAK2, JAKMIP2, JDP2, JOSD1, KAT6B, KCNAB3, KCNB1, KCNC2, KCNC3, KCND1, KCNJ3, KCNJ6, KCNK12, KCNN3, KCNQ3, KCNS3, KCTD1, KCTD10, KCTD12, KDM1B, KDM5A, KDM5B, KDM7A, KIAA1549, KIF3B, KLF13, KLF16, KLF3, KLF4, KLF8, KLHL15, KLHL28, KMT5C, KPNA3, LANCL1, LANCL3, LAS1L, LATS2, LDB2, LDLRAD4, LIMD1, LIMK2, LMBRD2, LMLN, LMTK2, LMX1B, LONRF1, LPGAT1, LRP11, LRRFIP1, LRRN1, LYPLA1, LZTS1, MAN1A1, MAN2A1, MANEAL, MAP4, MAP9, MAPK10, MAPKBP1, MAPRE2, MBD2, MBD6, MBNL1, MCL1, MCTS1, MDM4, MEAK7, MED1, MED13, MEF2A, MEF2C, MEGF11, MEGF9, MFHAS1, MID2, MIDEAS, MIER2, MMP11, MMP16, MOB1B, MOB4, MOSMO, MRAS, MSL2, MSRB3, MTCL1, MTDH, MTMR12, MTMR14, MTMR2, MTRF1, MTSS1, MTURN, MTUS1, MYCBP, MYEF2, MYO1C, MYO9A, MYOCD, MYPN, MYPOP, MYSM1, MYT1L, NAALADL2, NADK2, NAGS, NAMPT, NBEA, NCKIPSD, NCLN, NCMAP, NCOA1, NCOA2, NDFIP2, NDRG4, NECTIN1, NEFM, NEGR1, NEK9, NET1, NETO2, NEURL1, NF1, NFAT5, NFATC2IP, NFXL1, NHERF2, NOS1AP, NPAT, NPC1, NPTX1, NR2F6, NR3C2, NRSN1, NSG1, NT5C1A, NTNG1, NUCKS1, NUDT4, NUFIP2, NUP153, NXT2, ODF2, ORMDL2, OTUD3, OTUD7B, PAK5, PALM2AKAP2, PANK1, PANK3, PATL1, PCDH9, PCMTD2, PCNX2, PCP4L1, PCYT1A, PCYT1B, PDCL, PDE1C, PDE3B, PDE4A, PDE7A, PDE7B, PDE8B, PDGFA, PDHX, PDP1, PELI1, PELI2, PEX7, PGAM1, PGGT1B, PGR, PHF13, PHF19, PHLDB2, PHLPP2, PHOSPHO1, PIAS4, PIGH, PIK3R2, PIK3R3, PIM2, PIP4K2C, PITPNC1, PLAGL1, PLCB1, PLCG1, PLCL2, PLCXD3, PLEKHA2, PLEKHM1, PLXDC2, POGK, POLH, POP1, POU2F3, POU6F2, PPARGC1B, PPM1E, PPM1F, PPP1CC, PPP1R12C, PPP2R5C, PPP6R3, PPTC7, PRDM16, PRIMA1, PRKD3, PRLR, PRORP, PRPF40A, PRRC2C, PRUNE2, PSD3, PSEN1, PSIP1, PTBP2, PTK2, PTPDC1, PTPN1, PTPN3, PTPRD, PTPRF, PTPRT, QKI, RAB1B, RAB26, RAB33B, RAB39B, RAB3GAP2, RAB5B, RAF1, RALBP1, RALGPS2, RAP1GDS1, RAP2A, RAPGEF6, RARA, RARB, RASAL2, RASSF8, RAVER2, RBAK, RBFOX2, RBM23, RBX1, RCOR1, RELCH, REST, RGL1, RIC1, RIMKLA, RIMS1, RIMS2, RNF138, RNF144A, RNF152, RNF166, RNF217, RNF24, RNF43, ROBO1, ROCK1, ROCK2, RORA, RORB, RPS6KA5, RPS6KA6, RPS6KB1, RRBP1, RSBN1L, RSF1, RTCB, RTRAF, RYBP, SACK1F, SAMD8, SASH1, SCAI, SCARF1, SCML2, SCML4, SCN2A, SCN2B, SCRT1, SCUBE3, SDCBP, SEC14L1, SEC62, SEMA3A, SEMA6D, SERTAD2, SESN3, SETBP1, SETD7, SFRP4, SGMS1, SHISA6, SHISA7, SHOC2, SIAH1, SIM2, SIRT1, SKI, SKOR1, SLC12A6, SLC16A6, SLC24A2, SLC25A32, SLC30A4, SLC30A6, SLC35A1, SLC39A13, SLC39A9, SLC44A1, SLC44A5, SLC46A1, SLC49A4, SLC4A8, SLC5A7, SLC6A4, SLC6A5, SLC6A8, SLC8A1, SLC9A9, SLCO5A1, SLITRK4, SLITRK6, SMAD2, SMAD5, SMARCA2, SMARCE1, SMC1A, SMIM13, SNRK, SNTA1, SNTB2, SNX12, SNX16, SNX18, SOCS4, SORL1, SP1, SP3, SP8, SP9, SPATA2, SPOCK1, SPRED1, SPRY3, SPTBN4, SQSTM1, SRI, SRSF10, SRSF3, SS18, SSH1, SSR1, SSR2, ST6GAL2, ST8SIA3, STAT6, STIM2, STK35, STK38L, STON2, STRBP, SUPT6H, SV2B, SV2C, SYNCRIP, SYNGAP1, SYT1, SYT2, SYT3, SYTL5, TADA1, TAF4, TBC1D20, TBC1D30, TBC1D4, TBC1D5, TBK1, TBPL1, TBX4, TCF23, TCF7L2, TEFM, TEN1, TET2, TET3, TEX2, TEX30, TFAP2A, TFDP2, TGFBR1, TGFBR2, THRA, THRB, TIAM1, TIMM13, TLCD5, TLK1, TLN1, TMED5, TMEM106B, TMEM107, TMEM156, TMEM168, TMEM178B, TMEM236, TMEM237, TMEM70, TMEM9, TNIK, TNPO1, TNPO2, TOMM6, TOPORS, TOR2A, TRAF4, TRAPPC8, TRIM23, TRPC1, TRPC6, TRPM3, TRPM7, TSC22D2, TSEN54, TSPAN31, TSR2, TTC14, TXNIP, UBE2D3, UBE2N, UBOX5, UGGT1, ULK2, UNC13A, URI1, USP13, USP31, USP42, UTRN, VAMP2, VCAN, VGLL4, VLDLR, VPS13B, VPS37C, VPS4A, WAC, WAPL, WASHC4, WDR45B, WIPF1, WNT3, WSCD2, XPO7, YBX2, YTHDF3, YWHAG, ZBED4, ZBTB34, ZBTB35, ZBTB44, ZBTB46, ZCCHC14, ZCCHC24, ZCCHC3, ZDHHC13, ZDHHC18, ZDHHC23, ZDHHC6, ZFAND5, ZKSCAN1, ZNF135, ZNF143, ZNF182, ZNF217, ZNF225, ZNF226, ZNF236, ZNF275, ZNF286A, ZNF292, ZNF302, ZNF304, ZNF322, ZNF362, ZNF385A, ZNF385B, ZNF648, ZNF652, ZNF654, ZNF70, ZNF704, ZNF792, ZNF831, ZNF84, ZNF862, ZNRF3, ZRANB1, ZRANB2, ZSWIM4
